Paper: PMC12249712
Source: Rummagene, which extracts columns of genes from supplementary tables. Genes are given as human symbols even where the study used another organism, and not in the table's order.

Column: ijms-26-06290.nxml-Table_4-TargetAntigen
Genes (10): CD274, CD276, CD44, CD70, EGFR, ERBB2, PROM1, ROBO1, ROR1, TACSTD2
